Source: Rummagene, which extracts columns of genes from supplementary tables. Genes are given as human symbols even where the study used another organism, and not in the table's order.

Genes (21): ARHGAP9, CCL5, CD247, CD7, CD96, CTSW, GNLY, GZMA, GZMB, KIR2DL4, KLRB1, KLRC1, KLRD1, NKG7, PRF1, PTPN22, SLA2, STAT4, TMIGD2, XCL2, ZNF683
Column: 41467_2024_45478_MOESM9_ESM.xlsx-Sheet1-IL2RB

Genes (42): CNR1, CNR2, DPP4, FAAH, HSPA1A, HTR1A, ITGAV, ITGB3, NAE1, PLK1, PLK3, POLA1, POLD1, POLE, PSMA1, PSMA2, PSMA3, PSMA4, PSMA5, PSMA6, PSMA7, PSMA8, PSMB1, PSMB10, PSMB11, PSMB2, PSMB3, PSMB4, PSMB5, PSMB6, PSMB7, PSMB8, PSMB9, PSMD1, PSMD2, RELA, RRM1, RRM2, RRM2B, TP53, TRPV1, UBA3
Column: 41467_2024_45478_MOESM11_ESM.xlsx-Sheet_1-Drug_target

Paper: PMC10850087
